Source: Rummagene, which extracts columns of genes from supplementary tables. Genes are given as human symbols even where the study used another organism, and not in the table's order.

Genes (5): FUS, TIA1, TAF15, EWSR1, TARDBP
Column: v1.xml-Table_4-Unnamed_0

Paper: PMC4024371
